Paper: PMC3028588
Gene lists read by software from the paper's tables and supplementary files (Rummagene). Names were converted to human gene symbols, whatever the organism studied; row order is not kept.

Column: v1.xml-Table_1-Kinase
Genes (8): AKT1, ALK, BRAF, CDK6, EGFR, FGFR2, FGFR3, FLT3
